Paper: PMC13606064
Gene lists read by software from the paper's tables and supplementary files (Rummagene). Names were converted to human gene symbols, whatever the organism studied; row order is not kept.

Column: v1.xml-Table_1-S_Sample_No
Genes (6): CCL21 IFT172 KITLG SIGLEC12 SLA SLC17A5
